Paper: PMC13651458
Source: Rummagene, which extracts columns of genes from supplementary tables. Genes are given as human symbols even where the study used another organism, and not in the table's order.

Column: EE-OLF-D6EE05477C-s001.pdf-16-Cell
Genes (6): C3 C5 C4A C2 C7 C6
